Paper: PMC9953961
Gene lists read by software from the paper's tables and supplementary files (Rummagene). Names were converted to human gene symbols, whatever the organism studied; row order is not kept.

Column: cells-12-00598.nxml--Antibody
Caption: counted in trypan blue to determine their viability and stained with the following antibodies (**Table 2**)  Antibody fluorophores and referencesCD45CD13CD33CD117MPOCD19CD43CD3CD22CD79aHLA-DRCD34
Genes (9): CD19, KIT, CD22, PTPRC, SPN, CD34, ANPEP, MPO, CD33
